Paper: PMC7136791
Source: Rummagene, which extracts columns of genes from supplementary tables. Genes are given as human symbols even where the study used another organism, and not in the table's order.

Column: IJG2020-8347639.nxml--Gene_symbol
Caption: ITM2A, DSG2, SPP1, EFNA1, and MMP1, which showed a significant P value, were selected (**Table 1**)  The multivariate Cox regression analysis of overall survivalITM2ADSG2SPP1EFNA1MMP1
Genes (5): DSG2, EFNA1, ITM2A, MMP1, SPP1

Column: 8347639.f1.docx-0-Differentially_expressed_genes
Caption: Table SI: differentially expressed genes  Click here for additional data file
Genes (40): ASPM, ATP2C1, AURKA, BIRC5, BRCA1, CDH3, DBF4, DCN, DSG2, GSDMB, GTSE1, HLTF, HMGB3, HMMR, ITM2A, KIF4A, LAMC2, LAMP3, LYN, MAOB, MCM10, MCM2, MCM6, MOCOS, MPHOSPH9, MTHFD2, NAV3, NDC80, PARP12, POLQ, RAD54L, RBL1, RBM41, SMC1A, SPAG5, TACC3, TFRC, TGFBR3, TIPIN, TPX2

Column: 8347639.f1.docx-0-Differentially_expressed_genes_1
Caption: Table SI: differentially expressed genes  Click here for additional data file
Genes (40): BCHE, C3orf52, CACYBP, CCNE1, CDC45, CDC7, CDKN3, CXCL12, E2F3, ECT2, ESR1, EZH2, FBXO5, FOXM1, GADD45B, GINS1, GMNN, IGFBP5, KIF20A, LHX2, LMNB1, MCM4, MCM5, MET, MMP12, NCAPG, NUDT1, NUP93, OIP5, ORC6, POLA1, POLE2, RAD51AP1, RFC5, SMC4, STAT1, TIMELESS, TTK, VRK1, WRAP73

Column: 8347639.f1.docx-0-Differentially_expressed_genes_2
Caption: Table SI: differentially expressed genes  Click here for additional data file
Genes (40): ACTL6A, ACYP1, ATP13A3, CCNB1, CDC20, CDKN2C, CENPF, CKS2, CSE1L, DLGAP5, DNMT1, E2F8, EGR1, FOXD1, GAD1, GINS2, HELLS, HJURP, IDO1, IFI6, IGF2BP3, KIF14, NASP, NCF2, NEK2, NUP210, PCNA, PLAU, PSMC3IP, RFC3, SLC6A8, SMC2, SPP1, STMN1, SYNGR3, TMPO, TNFSF10, TOP2A, ZSCAN18, ZWINT

Column: 8347639.f1.docx-0-Differentially_expressed_genes_3
Caption: Table SI: differentially expressed genes  Click here for additional data file
Genes (39): ABCA8, AIM2, BUB1B, CDC25A, CDKN2A, CENPN, CEP55, CHAF1A, CITED2, DNA2, DONSON, DTL, FANCI, FEN1, GMPS, HMGB2, HSPB8, IFI44, KIF11, KIF23, KIF2C, MAD2L1, MCM7, MKI67, NUSAP1, PHYHIP, PLA2G7, PLK4, PRKCI, PTTG1, RACGAP1, RFC4, RPL39L, SHOX2, SLIT2, SNRNP25, SPARCL1, TOPBP1, TUBA1A

Column: 8347639.f1.docx-0-Differentially_expressed_genes_4
Caption: Table SI: differentially expressed genes  Click here for additional data file
Genes (39): ALCAM, APOBEC3B, APOD, AQP1, AR, ARC, ARL6IP1, CCNE2, CDK1, CKS1B, COL14A1, EFNA1, FANCA, FANCG, GREB1, H1-2, HSPA6, ISG15, KIF18B, KNTC1, KRT19, MICB, MMP1, NDN, PDGFD, PEG3, PLSCR1, PRC1, RAD54B, RMI1, RRM2, RSRC1, SHCBP1, SHMT2, SYCP2, TYMS, USP18, WDHD1, ZNF135
